Paper: PMC13713554
Source: Rummagene, which extracts columns of genes from supplementary tables. Genes are given as human symbols even where the study used another organism, and not in the table's order.

Column: 41375_2026_3083_MOESM1_ESM.pdf-2-CSNK1A1
Genes (9): CXCR4 DDX41 DNMT3A ETNK1 ETV6 EZH2 FLT3 GATA1 GATA2

Column: 41375_2026_3083_MOESM1_ESM.pdf-2-MYD88
Genes (9): NF1 NFE2 NOTCH1 NPM1 NRAS NT5C2 PHF6 PIGA PPM1D

Column: 41375_2026_3083_MOESM1_ESM.pdf-2-TET2
Genes (8): TP53 U2AF1 U2AF2 WT1 XPO1 ZBTB33 ZBTB7A ZRSR2

Column: 41375_2026_3083_MOESM7_ESM.pdf-0-CCL17
Genes (9): ANGPT1 CD40 CXCL11 EGF FGF2 TNFRSF12A TNFRSF21 TNFSF12 TNFSF14
